Paper: PMC12824508
Gene lists read by software from the paper's tables and supplementary files (Rummagene). Names were converted to human gene symbols, whatever the organism studied; row order is not kept.

Column: j-krcp-24-135.nxml-Table_3-SNP
Genes (29): ADA, ADAMTS18, ADSS2, ATP10A, ATP8A2, BORCS5, CDK14, COL21A1, DHX29, EMID1, EYS, FOXB1, IKZF1, KLHL31, MAN2A2, MEAK7, MYLK2, NKAIN3, PLPPR1, PRKCD, QKI, RASEF, SFTA2, SHLD1, SYNJ2, TPX2, VARS2, VGLL4, ZFP42

Column: j-krcp-24-135.nxml-Table_3-Gene
Genes (5): DAAM2, IL17RA, MMRN1, PRUNE2, TBXT
